Paper: PMC12156939
Source: Rummagene, which extracts columns of genes from supplementary tables. Genes are given as human symbols even where the study used another organism, and not in the table's order.

Column: ijms-26-05402.nxml-Table_A1-mRNA; ijms-26-05402.nxml-Table_A2-mRNA; ijms-26-05402.nxml-Table_1-mRNA
Genes (16): EGFR IL2 JAK3 KDR CASP8 SMAD2 MAPK3 SMAD7 JAK1 CASP3 PSAP STAT3 SMAD4 JAK2 IFNG IL6

Column: ijms-26-05402.nxml-Table_4-mRNA
Genes (17): KDR IL2 SMAD7 STAT3 JAK1 JAK2 JAK3 SMAD2 GAPDH SMAD4 ACTB MAPK3 EGFR CASP3 CASP8 PSAP IL6
